Paper: PMC13539913
Source: Rummagene, which extracts columns of genes from supplementary tables. Genes are given as human symbols even where the study used another organism, and not in the table's order.

Column: ijmsv23p3027s3.xlsx-sheet1-Unnamed_7
Genes (111): TRIP10, GPC1, TRIOBP, ANXA4, GTF3C4, FDXR, CENPF, TTLL12, STING1, FBH1, MAP2, INA, GM2A, BCKDHA, HMOX1, TP53I3, PDCD4, AARS2, GOLGA2, BICD2, NHP2, SCRIB, KIAA1217, TST, EDEM3, YLPM1, TOMM34, HDAC1, DCLK2, MYO18A, DCD, MESD, TMCO1, CCN2, HIP1R, SPTLC2, RAB11FIP5, PPP1R9B, STX12, GANAB, DUS3L, COL5A2, PPIP5K2, ACOX1, PPP1R18, SART1, PAFAH1B2, PDXP, TOMM22, SERPINI1, TPM4, HDGFL2, SBDS, NEFL, ZCCHC3, HSDL2, ANXA1, SPARC, ALCAM, TRIP6, NEK6, H6PD, RPL29, HHIPL2, SCARA5, CNOT12, PPME1, SPIN1, G3BP2, UBE3A, MVD, ITFG1, OSBPL2, CTTN, LPCAT1, USP9X, MYOF, MEMO1, PCYT1A, TGFB1I1, IKBIP, ACAP1, APOL2, GLT8D1, SESN2, CTSL, NUDCD3, C2CD2, P4HA2, SVIL, HK2, ALDH3B1, VIM, CCNE1, CLTB, MTM1, B2M, XPC, CSNK2B, SYNM, SLC4A1AP, LRPAP1, LRCH4, CNTLN, AHNAK, COL5A1, DPH5, LPP, TXNDC12, SSR3, BCL2L13

Column: ijmsv23p3027s4.xlsx-sheet1-Unnamed_7
Genes (127): XRCC5, CHERP, CHMP7, HEATR1, RARS2, VANGL2, PBRM1, MMS19, MYH7, PPP2R1B, C17orf75, PPIL4, MKI67, NEO1, FDFT1, CAVIN1, MICAL1, ADSS2, CDK1, GGA2, ABAT, LRRC8A, CD320, ESF1, NUP54, HMGCS1, KPNA2, SMARCC1, ADAM10, LRRC41, ANLN, VPS4B, WDR26, ACTN2, AP1M1, CALCOCO2, ASNS, RPRD1A, RTF1, KTN1, DCAKD, MICAL3, MAB21L2, DHX8, LIMCH1, SUGP2, IMPDH1, SEMA3A, NCAPD3, FBXO21, GFM1, PXK, RRM2, GPC4, NCAPD2, VPS51, PKN2, GLO1, MTERF3, BRAT1, HAUS6, RO60, MAPRE2, LPIN1, IDI1, ANTXR1, DNAJC2, DLGAP5, SLC25A4, PRORP, CUL4A, KIF4A, NUB1, ARID1A, FAF1, ATL3, TACC3, GLA, PIP4K2C, ACTC1, MAP7D1, TMX4, CCT8, CLIC4, TGFBR1, STAT1, FGD4, MAPK1, KIF11, RB1CC1, VAT1L, COL18A1, PRKCA, AAK1, GXYLT1, NUP88, FYTTD1, TPX2, PDGFRB, KIF2C, PIK3R1, ACLY, XRCC6, SMG9, TRIM3, ADAMTS1, CCNB1, SERPINE2, U2SURP, USP47, HELLS, AACS, DOCK11, SLBP, SHCBP1, SRRM1, SOS1, ATAD2, EPHA4, PRPS2, AASDHPPT, CDK11B, SRP14, TNPO3, SCML1, CARS1, DES
